Source: Rummagene, which extracts columns of genes from supplementary tables. Genes are given as human symbols even where the study used another organism, and not in the table's order.

Genes (187): POLB, PARP10, PLEKHO1, IRF9, LGALS9, HSBP1, IL1RN, ASPHD2, GLRX, MED28, EPSTI1, LILRB2, C1GALT1, APOL6, LMO2, LYSMD2, ZBP1, OAS2, CHD1, XAF1, SQOR, MX2, GBP3, CHMP5, FYB1, WARS1, MX1, SPPL2A, PDCL, IRF7, IFI16, TIFA, OAS3, TNFSF10, RIPK2, TDRD7, TRIM6, HELZ2, TRIM21, TNFSF13B, SAT1, ZNFX1, LY6E, PANK2, VCPIP1, ADAR, CEACAM1, SRBD1, PSME2, STX11, IFIH1, CTSL, LAP3, IFIT5, PATL1, HLA-F, TRANK1, GPBP1, ZNF772, GADD45B, LGALS9B, TICAM2, IFIT3, HLA-A, IRF1, OASL, GBP5, PIK3AP1, FAS, HERC6, PSMB8, TAPBP, RIGI, GBP2, GBP1, SAMD9, TRIM5, USP18, IFITM3, PSMB9, BST2, NBN, CASP4, JAK2, ISG15, ANKFY1, PSME1, TAP1, USP25, MICB, XRN1, CMTR1, GBP4, PLSCR1, DHRS9, HFE, UNC93B1, PARP14, CARD16, IFI44L, TRIM22, FAM8A1, RTP4, SESTD1, IFIT1, PRKAG2, TYMP, GNB4, WDFY1, DUSP5, SOS1, STAT2, PSTPIP2, IFI35, DTX3L, PHF11, HERC5, SP110, ATG3, ZSCAN16, SAMD4A, STAT1, SPATS2L, SAMD9L, DDX60L, P2RY14, ANKRD22, RAB8A, OAS1, EIF2AK2, IFITM1, LAMP3, MYOF, RSAD2, IL15, RHBDF2, RNF213, ATF3, DHX58, CASP1, TNFAIP6, IFIT2, RNF31, PARP9, AKAP13, PNPT1, IFI6, DDX60, HES4, CXCL10, TRAFD1, HLA-B, CYSLTR1, RNF114, TIMM10, MOV10, AKIRIN2, NT5C3A, ARSB, TOR1B, MRPL44, H3C4, SPTLC2, AIM2, DNAJA1, SERPING1, TENT5A, SHISA5, SP100, PRKD2, UBE2L6, CIRSR, ETV6, TAP2, TNFAIP3, NUB1, FBXO6, SP140, IFI44, KPNB1, MOB1A, CMPK2, FCGR1A, ISG20, LYRM1, IFI27, REL
Column: NIHMS1729437-supplement-Table_S3.xlsx-Table_S3A-Unnamed_1
Caption: Antigen processing and presentation, and Natural killer cell-mediated cytotoxicity (p<0.05 and q<0.1)(Fig 2B and **Table S3**)

Paper: PMC8881295
